Paper: PMC13534210
Gene lists read by software from the paper's tables and supplementary files (Rummagene). Names were converted to human gene symbols, whatever the organism studied; row order is not kept.

Column: v1.xml-Table_1-Gene
Genes (12): ALG6, ASPH, ATG7, COL11A1, GALT, HSD17B3, LRP8, MGME1, TYMP, UBA5, WDFY3, ZMYM3
